Paper: PMC7323247
Source: Rummagene, which extracts columns of genes from supplementary tables. Genes are given as human symbols even where the study used another organism, and not in the table's order.

Column: JMV-92-2768.nxml--Antigen
Genes (18): CCR4, CCR6, CD14, CD19, CD22, CD24, CD27, CD28, CD38, CD4, CD5, CD7, CD9, CXCR3, CXCR5, ITGAE, KLRB1, PTPRC
